Paper: PMC4622692
Source: Rummagene, which extracts columns of genes from supplementary tables. Genes are given as human symbols even where the study used another organism, and not in the table's order.

Column: kepi-09-12-983374-s001.docx-1-Gene_name
Caption: Supplemental_Tables.docx
Genes (9): HOXA9, CABLES1, WT1, SFRP5, OPCML, RPS6KA6, HOXA10, SFRP2, SPARC

Column: kepi-09-12-983374-s001.docx-2-Suppl_Table_2B_MS-MLPA_probe_design
Caption: Supplemental_Tables.docx
Genes (10): PROM1, CABLES1, HOXA10, HOXA9, OPCML, RPS6KA6, WT1, SFRP2, SFRP5, SPARC
